Gene lists read by software from the paper's tables and supplementary files (Rummagene). Names were converted to human gene symbols, whatever the organism studied; row order is not kept.

Genes (1732): ABCB11, ABCB6, ABCC1, ABCC10, ABCC3, ABCC5, ABCG2, ABHD16B, ABHD17C, ABHD2, ABHD6, ABITRAM, ABLIM2, ABR, ACACA, ACADS, ACADSB, ACAP1, ACAP2, ACBD6, ACE, ACER2, ACER3, ACO2, ACOT11, ACOT9, ACOX1, ACP6, ACSS2, ACTL6A, ACTR10, ACTR5, ACTRT3, ACVR1, ACVR2A, ACVRL1, ADAM15, ADAM17, ADAM19, ADAMTS12, ADAMTSL1, ADCY9, ADD1, ADIRF, ADK, ADNP, ADPGK, ADSL, AFMID, AGAP1, AGAP3, AGL, AGRN, AGTPBP1, AGTRAP, AHCTF1, AHCYL2, AHNAK, AHR, AHRR, AJUBA, AK7, AK8, AKAP11, AKAP13, AKAP7, AKR7A3, ALAD, ALAS1, ALCAM, ALDH3A1, ALDH6A1, ALG1L2, ALG2, ALG9, AMMECR1, AMOTL2, AMPH, AMZ2, ANAPC13, ANGEL1, ANGPTL4, ANK2, ANKFY1, ANKRD10, ANKRD12, ANKRD13C, ANKRD16, ANKS6, ANKZF1, ANLN, ANO1, ANO10, ANO2, ANO6, ANP32B, ANTXR1, ANXA3, AP1S3, APAF1, APBA1, APBB2, APLF, APLP1, APLP2, APPL2, APRT, ARF3, ARF6, ARHGAP27, ARHGAP32, ARHGAP35, ARHGAP39, ARHGEF16, ARHGEF18, ARHGEF38, ARID3A, ARL5A, ARL6IP1, ARL6IP6, ARMC10, ARMC5, ARMC7, ASAP1, ASNS, ASPNAT, ASPSCR1, ASXL1, ATAD2, ATE1, ATG4A, ATG5, ATG9A, ATIC, ATL1, ATP10B, ATP11A, ATP2A3, ATP5F1C, ATP5PB, ATP6V1C2, ATP8A1, ATRIP, ATXN10, AUH, AVEN, AVPI1, AXIN2, AZIN1, B3GALNT2, B3GALT1, B3GALT4, B4GALNT3, B4GALT4, BACE2, BAIAP2, BAK1, BARD1, BATF, BAZ1B, BCAP29, BCAP31, BCAS1, BCAT2, BCL2L1, BCL2L11, BCL2L15, BCL7A, BCL9, BCS1L, BDKRB2, BFAR, BFSP2, BHLHE40, BIN2, BIN3, BLM, BLOC1S1, BPHL, BPNT2, BRD2, BRD3, BRD9, BTBD10, BTBD16, BTBD9, BYSL, BZW1, C1GALT1, C8G, CACNA1D, CACNG8, CACYBP, CADM2, CALM1, CALM3, CAMK4, CAMSAP1, CAND1, CANT1, CAPN2, CAPN5, CAPZB, CARHSP1, CASP2, CASP3, CASP9, CASZ1, CATSPERG, CBFA2T3, CBX3, CBX4, CBX8, CCDC138, CCDC141, CCDC47, CCDC51, CCDC77, CCDC85C, CCN5, CCNB1, CCNC, CCND1, CCNJ, CCNO, CCNT1, CCNYL1, CCT8, CD247, CD46, CD82, CD96, CDC16, CDC20, CDC25B, CDC26, CDC27, CDC42, CDC42BPA, CDC42BPG, CDC42EP5, CDC50B, CDC5L, CDCA2, CDCA7, CDCP1, CDH17, CDK12, CDK2, CDK4, CDK5RAP2, CDKN1A, CDR2L, CELSR1, CELSR3, CENPH, CENPN, CENPO, CENPQ, CENPW, CEP170B, CEP19, CEP250, CEP55, CEP57, CERT1, CGAS, CGN, CHAF1A, CHCHD2, CHCHD6, CHD7, CHD9, CHFR, CHMP1A, CHMP3, CHRAC1, CHRM3, CHURC1-FNTB, CIAPIN1, CIP2A, CITED4, CKAP2L, CKB, CKS1B, CKS2, CLCN2, CLCN5, CLDN10, CLDN23, CLDN7, CLIC1, CLIC5, CLIP2, CLPB, CLPTM1, CLTA, CLTB, CMC2, CNDP2, CNKSR3, CNN2, CNNM3, CNPPD1, CNPY4, COA6, COASY, COBL, COG5, COL12A1, COL4A1, COL9A1, COLGALT1, COMMD9, COPS5, COQ9, COX20, COX5A, COX6A1, CPA6, CPAP, CPEB2, CPNE4, CPNE5, CPNE8, CPOX, CPSF3, CPT1A, CRB3, CRCP, CREBRF, CREBZF, CRLS1, CSMD2, CSNK1G1, CSNK1G2, CSNK2A2, CSPP1, CST3, CTDNEP1, CTDSP1, CTDSPL, CTNNB1, CTNND1, CTNS, CTPS2, CTTN, CWC15, CXCL16, CYLD, CYP2S1, CYP51A1, CYRIB, CYSTM1, DAB2IP, DARS1, DBF4, DBR1, DCAF11, DCAF13, DCAF16, DCBLD1, DCLRE1A, DCLRE1B, DCTN2, DCUN1D2, DDIT3, DDIT4, DDX20, DENND2B, DENR, DEPDC1B, DERA, DGKZ, DHX35, DIAPH1, DIAPH2, DIAPH3, DIDO1, DIP2A, DIS3L2, DKC1, DLGAP4, DLX4, DMAC2, DMXL2, DNAAF4, DNAH14, DNAH3, DNAJC13, DNAJC9, DNM2, DOCK1, DOCK10, DOCK11, DOCK5, DOCK8, DOK7, DONSON, DPEP1, DPF3, DPP10, DPP9, DPY19L1, DPY19L3, DPY19L4, DRC4, DSCAML1, DSCC1, DSE, DSG2, DST, DTD1, DTNB, DTX4, DUS4L, DUSP7, DYNC1I2, DYNC2I2, DYRK1A, DYRK2, E2F2, E2F4, EAPP, EARS2, ECH1, ECHS1, ECI2, ECT2, EEF1A1, EEF1AKMT3, EEF1D, EFCAB11, EFHC2, EFNA3, EGLN2, EHD1, EHF, EIF2A, EIF2S3, EIF3I, EIF3M, EIF4A3, EIF4EBP1, EIF5A, ELP1, EMD, EML2, ENAH, ENC1, ENO1, ENTPD5, ENTPD8, ENTREP1, ENY2, EP300, EPB41L2, EPB41L4A, EPB41L4B, EPCAM, EPHA2, EPHA4, EPHX1, EPN1, EPN2, EPS8L2, EPS8L3, ERBB2, ERCC6L, ERGIC2, ERN2, ESYT1, ETFA, ETHE1, ETS2, EVI5L, EVPL, EXD2, EXD3, EXOC3L1, EXOC4, EZH2, F13A1, FA2H, FAABTP, FAIM, FAM120A, FAM131C, FAM135A, FAM162A, FAM171B, FAM177A1, FAM222B, FAM53B, FANCC, FANCE, FANK1, FAR1, FAR2, FARP1, FARP2, FARSB, FASTKD4, FAT3, FBF1, FBH1, FBL, FBLIM1, FBLN1, FBXL13, FBXL7, FBXO22, FBXO34, FBXO48, FBXW8, FCHO1, FCHO2, FDPS, FEM1B, FEM1C, FER1L6, FGF14, FGF18, FGF9, FGFRL1, FGGY, FKBP7, FKBP9, FLNB, FLVCR2, FMN1, FNBP1, FNIP2, FNTA, FOCAD, FOSL1, FOSL2, FOXK1, FOXN2, FOXP1, FRMD5, FSCN1, FSTL3, FTH1, FTSJ1, FUBP1, FUNDC1, FUS, FUT1, FUT2, FUT4, FUT8, FXR1, FXYD1, FXYD3, FZD6, G3BP1, GAB2, GABRB3, GALNS, GANC, GAS2L1, GAS7, GATA4, GDF15, GDPD2, GDPD3, GEMIN5, GET4, GGA1, GGH, GID8, GINS1, GINS4, GIPC1, GIPR, GLDN, GLG1, GLIS1, GLRX2, GNA13, GNAQ, GNB1L, GNG12, GNG2, GNG7, GOLGB1, GOLM1, GOLM2, GPCPD1, GPD1L, GPR157, GPX2, GRAMD1A, GRAMD1C, GRAMD2A, GRB2, GREB1L, GRIN2B, GRIN2D, GRM7, GRN, GRWD1, GSE1, GSN, GSTCD, GSTM5, GSTZ1, GTF2H1, GTF2IRD1, GTF2IRD2, GUCA2A, H1-2, HABP4, HADHA, HADHB, HCFC2, HDAC3, HDAC8, HDAC9, HDGF, HEATR5A, HECTD4, HERC1, HEXIM1, HHAT, HIBCH, HIGD1A, HILPDA, HIP1, HM13, HMGA1, HMGCL, HNF1B, HNRNPA2B1, HNRNPD, HNRNPK, HNRNPL, HNRNPR, HNRNPUL1, HPS3, HPS5, HR, HS3ST6, HS6ST3, HSD17B12, HSF2BP, HSP90AA1, HSP90AB1, HSP90B1, HSPA4, HSPA8, HSPA9, HSPBP1, HSPD1, HSPE1, HSPH1, HUWE1, HYAL3, ICA1, ICAM1, IER3, IFRD1, IFRD2, IFT52, IFT80, IGFBP2, IGFLR1, IGSF3, IGSF5, IGSF9, IKBIP, IL10RB, IL15, IL17RB, ILF3, IMMP2L, IMPA2, INCA1, INF2, ING1, INKA2, INO80C, INPP5A, INPP5D, INSR, INTS13, INTS4, IPMK, IPO4, IPO5, IQGAP1, IQGAP2, IQGAP3, IQSEC3, IRF6, ITGA11, ITGA2, ITGA3, ITGA6, ITGAL, ITGB8, ITPA, ITPK1, ITPR1, JARID2, JPH1, JRK, JUND, KANK1, KAT5, KATNA1, KBTBD2, KCNH1, KCNIP4, KCNJ2, KCNK10, KCNK5, KCNQ1, KCNQ5, KCTD1, KCTD10, KCTD9, KDM3A, KDM8, KHDC4, KHK, KIAA0232, KIAA1549, KIAA1671, KIF14, KIF1C, KIF26B, KIFC1, KLF12, KLF13, KLF16, KLF3, KLF5, KLHL35, KLHL6, KLK1, KLK15, KNTC1, KPNA1, KPNA2, KPNB1, KRI1, KRT19, KRT8, KRT80, KXD1, LAMC2, LAMP1, LAP3, LAPTM4B, LBR, LFNG, LGALS3, LGALS4, LGALS8, LGR4, LHFPL3, LIMA1, LIMK2, LIMS1, LIN52, LLGL2, LMNB1, LMO7, LMTK3, LMX1A, LPCAT4, LPXN, LRP10, LRP11, LRRC37A3, LRRC42, LRRC58, LRRFIP2, LRRK1, LRTOMT, LSG1, LSM14B, LTBP4, LTV1, LUC7L2, MAD1L1, MAD2L2, MAK16, MANBAL, MAP2K2, MAP3K7CL, MAP4K3, MAP4K4, MAPK10, MAPK14, MAPK3, MARVELD1, MASTL, MAT2B, MATCAP2, MATR3, MAX, MBOAT1, MBOAT7, MBTPS1, MCCC2, MCM8, MCOLN1, MDFI, MECR, MED11, MED14, MEF2D, MEI1, MELK, MEMO1, MEPCE, METAP1D, METRNL, METTL1, METTL2B, METTL5, MFN2, MFSD1, MFSD11, MFSD12, MGAT4A, MGAT4B, MGLL, MGME1, MGST3, MIB2, MICAL2, MICAL3, MIDEAS, MIEN1, MIMS2, MINDY2, MIPEP, MKNK2, MLLT10, MMP15, MMP28, MMS19, MMS22L, MND1, MOB3A, MORC2, MPHOSPH10, MRPL14, MRPL45, MRPL51, MRPL55, MRPS18B, MRPS31, MSI2, MSRA, MSTO1, MTA2, MTHFD1, MTHFD1L, MTHFR, MTMR12, MTMR3, MTMR7, MTMR9, MUS81, MYBL2, MYH10, MYH14, MYL12A, MYL12B, MYL6B, MYO1A, MYO1D, MYO1E, MYO3A, MYO5C, MYO7B, MYO9A, MYO9B, MYORG, MZT2A, NAA10, NABP1, NADK, NAMPT, NANP, NANS, NAPEPLD, NAPG, NCAPD2, NCAPG, NCAPG2, NCF1, NCOA3, NCOA4, NCOA5, NCOA6, NDRG1, NDUFAF6, NDUFV2, NEDD4L, NEDD9, NEURL1B, NFE2L1, NFYC, NGEF, NHP2, NHSL3, NID2, NIPAL2, NKAP, NKD1, NKRF, NLN, NLRC3, NMD3, NME1-NME2, NME2, NME7, NMRAL1, NOD1, NOL11, NOLC1, NOMO2, NOP14, NOSTRIN, NOTCH1, NOTCH2, NOTCH3, NOXA1, NPAS3, NPHP3, NPHS1, NPRL3, NQO1, NR1D1, NR3C1, NR3C2, NR6A1, NSF, NSMCE2, NSMF, NSUN6, NTAQ1, NTN4, NUCKS1, NUDCD1, NUDT3, NUP107, NUP93, NUP98, OAS3, OGDH, OPTN, ORMDL1, OSBPL10, OSBPL1A, OSBPL3, OSBPL7, OSGIN2, OTOA, OTOP2, OTOP3, OTUD6B, OTUD7A, OVOL2, P2RY2, PA2G4, PABPC1, PACSIN2, PAFAH1B3, PAK1IP1, PAK4, PANX1, PAQR5, PAQR8, PARD6B, PARN, PARP2, PATZ1, PBLD, PBX1, PBX4, PBXIP1, PCDH1, PCDH7, PCK2, PCNA, PCNP, PCSK5, PCSK6, PDCD5, PDCD6IP, PDCL3, PDE1C, PDE3A, PDE4D, PDE7B, PDGFB, PDHX, PDLIM2, PDXK, PDZD7, PELI2, PEMT, PEPD, PER3, PERP, PEX11A, PEX26, PFDN6, PFKFB2, PFKFB3, PGAM5, PGAP4, PGM2L1, PHF10, PHF12, PHF19, PHF20, PHF5A, PHF7, PHLDA1, PHLDA2, PI4KA, PICALM, PID1, PIGX, PIN4, PINK1, PINX1, PIP5K1B, PITPNB, PITPNM3, PIWIL1, PJVK, PKIB, PKM, PKNOX1, PKP2, PLA2G15, PLA2G4E, PLAAT2, PLAUR, PLCD1, PLCD3, PLCE1, PLD5, PLEKHA2, PLEKHA7, PLEKHG3, PLK3, PLP2, PLS1, PLXNA2, PMEPA1, PML, PMM1, PMS1, PNKD, PNOC, PNPLA2, PNPLA7, PNPT1, POC1A, PODXL, POFUT1, POGK, POLD2, POLD4, POLG2, POLK, POLR1A, POLR1G, POLR2A, POLR2D, POLR3D, POLR3E, POLR3F, POLR3G, POP7, PPARGC1B, PPFIBP2, PPIB, PPL, PPM1B, PPM1G, PPM1L, PPP1R13L, PPP1R1C, PPP1R35, PPP2R5B, PPP3CB, PPRC1, PPT1, PRDX1, PRDX4, PRIM2, PRKAR1B, PRKCE, PRKCZ, PRKDC, PRKG2, PRKRA, PRMT1, PRMT2, PRPF4, PRPF40A, PRPSAP2, PRR13, PRR14L, PRR19, PRRG2, PRSS36, PSD3, PSMA5, PSMB2, PSMC6, PSMF1, PSMG1, PTBP3, PTCD2, PTGER4, PTGES3, PTK2B, PTK6, PTP4A1, PTPN1, PTPN12, PTPN18, PTPN21, PTPN22, PTPN6, PTPRF, PTPRG, PTPRH, PTPRT, PTRH2, PTRHD1, PTS, PTTG1IP, PUF60, PURA, PWP1, PXMP2, PYHIN1, QTGAL, R3HDM4, RAB11A, RAB20, RAB30, RAB37, RAB4B, RAB5B, RAB8A, RABEPK, RABGAP1L, RAD18, RAD51B, RAD9B, RAET1E, RAET1L, RALA, RALGPS1, RAN, RANBP17, RANBP2, RANBP9, RAP1GAP, RAP1GAP2, RAP2A, RAPGEF1, RAPGEF3, RAPGEF4, RARA, RASAL2, RASSF3, RASSF7, RB1, RBL1, RBM3, RBM39, RBM47, RBMS2, RCC1, RCC2, RCOR1, RDH11, RELL1, RETREG1, RETREG2, REV3L, RFC5, RGL2, RGS10, RGS12, RGS16, RGS6, RHBDF2, RHEBL1, RHOF, RIGI, RIMS4, RIOK3, RLIM, RMI2, RMND1, RNF103, RNF167, RNF19A, RNF19B, RNF32, RNF43, RNGTT, RNLS, RNPEP, ROBO2, RPE, RPIA, RPL10, RPL10A, RPL12, RPL18, RPL23A, RPL27, RPL27A, RPL4, RPP40, RPS15, RPS19, RPS2, RPS6, RPS6KA1, RPS6KA5, RPUSD4, RRP15, RRS1, RSBN1, RSPH3, RSPO2, RTF2, RTN4, RUMY4, RUNX1, RUNX2, RUVBL1, RXRA, RXYLT1, RYR1, S100A11, S100A2, S100A3, S100P, SACK1E, SACK1H, SAMD11, SAMD4B, SAMD9, SARNP, SATB2, SCARA3, SCIN, SCML4, SCN4B, SCRN1, SDC4, SDF4, SDHB, SDK1, SEC16A, SEC23B, SEC23IP, SEC61B, SEC61G, SEC63, SEMA3D, SEMA3F, SENP8, SERINC1, SERPINB5, SETD1A, SETD5, SF1, SFI1, SFXN3, SGK1, SGMS2, SGSM3, SH3BGRL2, SH3BP4, SH3GL1, SH3KBP1, SH3PXD2B, SHB, SHD, SHOC2, SHPK, SHROOM3, SIAE, SIM2, SIPA1L3, SIRAL1, SIRT5, SIRT6, SKA3, SKIL, SLAIN2, SLAMF9, SLBP, SLC12A2, SLC12A8, SLC15A4, SLC16A5, SLC17A5, SLC1A5, SLC22A11, SLC22A23, SLC22A5, SLC25A11, SLC25A15, SLC25A21, SLC25A24, SLC25A32, SLC25A39, SLC25A45, SLC2A1, SLC2A8, SLC35B4, SLC35E2B, SLC38A2, SLC38A6, SLC39A1, SLC39A6, SLC3A2, SLC44A1, SLC46A3, SLC49A4, SLC4A11, SLC4A8, SLC7A5, SLC9A1, SLC9A2, SLC9A9, SLCO3A1, SLCO4A1, SLCO5A1, SLIT3, SLX4, SMAD3, SMARCA4, SMARCC1, SMC1A, SMC4, SMDT1, SMG5, SMG6, SMG9, SMIM14, SMPD4, SMTNL2, SMYD3, SNAP29, SND1, SNRNP200, SNRNP70, SNRPE, SNTB1, SOCS2, SORBS3, SOS2, SP5, SPAG16, SPATA17, SPDL1, SPINK5, SPOCD1, SPON1, SPRY4, SPTLC2, SQLE, SQSTM1, SRCIN1, SRD5A3, SREBF2, SRGAP1, SRI, SRMS, SRRT, SRSF10, SRSF2, SRSF3, SRSF5, SSBP1, SSBP2, SSBP3, SSH3, SSR1, SSRP1, ST13, ST14, ST6GALNAC1, STAM, STARD10, STARD3NL, STIM1, STIP1, STK17B, STK31, STK4, STON2, STRADB, STX16, STX3, STX7, STXBP3, STXBP6, SUCLG2, SUCO, SULT2B1, SUPT16H, SUV39H1, SYBU, SYCE2, SYF2, SYNC, SYNCRIP, SYNE2, SYNE3, SYNRG, SYP, SYT7, SYTL2, SYTL3, SZT2, TAB3, TACC2, TACSTD2, TADA1, TADA3, TAF1D, TAF6, TAF9, TAFA2, TAFA5, TAGLN2, TAMM41, TAOK3, TARDBP, TATDN1, TATDN3, TAX1BP3, TBC1D10A, TBC1D16, TBC1D5, TBC1D9, TBCD, TBL1XR1, TBL3, TBX15, TBX20, TC2N, TCEA3, TCF20, TCF7L2, TCP11L2, TEAD2, TENM4, TENT4A, TENT4B, TENT5C, TESC, TFB1M, TGFA, TGM2, THADA, THAP4, THEM6, THNSL1, THOC6, THRB, THSD4, TIAM1, TIMM50, TINF2, TIPIN, TJP2, TJP3, TK1, TLCD1, TLE5, TLR10, TM9SF1, TMBIM1, TMBIM4, TMC8, TMCC1, TMCO1, TMED1, TMED7-TICAM2, TMEM102, TMEM120A, TMEM120B, TMEM125, TMEM126B, TMEM131, TMEM132D, TMEM164, TMEM184B, TMEM185B, TMEM208, TMEM209, TMEM253, TMEM44, TMEM45B, TMEM53, TMEM87B, TMEM88, TMOD3, TMPRSS13, TMPRSS2, TMPRSS3, TNFAIP1, TNFRSF12A, TNFRSF1A, TNFSF15, TNIP1, TNK2, TNRC18, TOB2, TONSL, TOP1, TOR1B, TP53I3, TP53INP2, TPD52, TPD52L1, TPD52L2, TPM4, TPMT, TPRG1, TPRN, TPSD1, TPT1, TRAF3IP2, TRAK1, TRAK2, TRAPPC8, TRERF1, TRIM10, TRIM14, TRIM16, TRIM24, TRIM29, TRIM36, TRIM40, TRIP13, TRIP6, TRMT5, TSHR, TSLIG3A, TSN, TSNARE1, TSPAN15, TSPAN8, TSTD2, TTBK2, TTC22, TTC23, TTC28, TTC39A, TTC39C, TTC7A, TTF2, TUBA1B, TUBA1C, TUBB, TUBB3, TUBGCP3, TXN2, TXNDC11, TXNIP, TXNRD1, TYMP, TYW1, U2AF1L4, U2AF2, UBA52, UBA6, UBAC2, UBAP2L, UBC, UBE2J1, UBE2S, UBE2W, UBFD1, UBP1, UBTD1, UBTD2, UCKL1, UEVLD, UGDH, UGGT2, UGT1A1, UGT1A10, UGT1A6, UGT1A8, UGT1A9, UHRF2, ULK4, UNC13B, UNC5D, UNC79, UPF3A, UQCR10, URB2, URI1, USP32, USP35, USP36, USP39, USP43, USP6NL, UST, UTP14A, VAC14, VAMP1, VAMP3, VARS2, VASP, VAV2, VEPH1, VIPR1, VPS13A, VPS13D, VPS26C, VRK2, VSNL1, VSTM5, VTI1B, VWA3B, VWCE, WASHC2C, WBP4, WDFY2, WDR12, WDR20, WDR25, WDR33, WDR43, WDR46, WDR59, WDR74, WDR77, WDR88, WEE1, WIPI1, WIZ, WNK1, WNT2B, WSB2, WWC1, WWOX, XDH, XKR4, XPNPEP3, XPO1, XRCC4, XRN1, XXYLT1, YDJC, YKT6, YWHAB, YWHAG, YWHAZ, ZBTB3, ZBTB35, ZBTB7A, ZBTB7B, ZDHHC18, ZDHHC20, ZDHHC3, ZDHHC7, ZDHHC9, ZFAND5, ZFC3H1, ZFP41, ZFP91, ZFR, ZFYVE1, ZFYVE9, ZKSCAN2, ZMIZ1, ZMYM3, ZMYM6, ZMYND8, ZNF101, ZNF142, ZNF219, ZNF251, ZNF263, ZNF335, ZNF337, ZNF367, ZNF407, ZNF425, ZNF451, ZNF511, ZNF575, ZNF624, ZNF652, ZNF696, ZNF7, ZNF703, ZNF706, ZNF764, ZNF837, ZNF841, ZNF860, ZNG1A, ZNG1B, ZNG1E, ZNG1F, ZNHIT6, ZP3, ZSWIM4, ZWILCH, ZZEF1, ZZZ3
Column: 12935_2020_1527_MOESM3_ESM.xlsx-Sheet1-Name
Caption: expressed PCGs and lncRNAs based on the intersection between the CRC RNA-Seq dataset GSE50760 [**3**]  Additional file 3: Table S2. Potential protein-coding gene targets of KLF5 in CRC

Paper: PMC7487661
